Paper: PMC13570273
Gene lists read by software from the paper's tables and supplementary files (Rummagene). Names were converted to human gene symbols, whatever the organism studied; row order is not kept.

Column: v1.xml-Table_2-TB_status
Genes (7): CXCL9, GBP5, IFNG, IL2, PLAU, SLPI, VEGFA
